Source: Rummagene, which extracts columns of genes from supplementary tables. Genes are given as human symbols even where the study used another organism, and not in the table's order.

Genes (8): AZGP1 BIRC5 DHCR7 IL6ST MGP RBBP8 STC2 UBE2C
Column: KCBT_A_2405060_SM0693.xlsx-Sheet1-Supplementary_table_3_Gene_list_of_EndoPredic

Genes (5): BLM EEF1A1 PIM1 RCHY1 TCF3
Column: KCBT_A_2405060_SM0691.xlsx-Sheet1-Unnamed_1

Genes (20): BBC3 CCN4 DCK EBF4 EGLN1 ESM1 EXT1 FGF18 FLT1 GNAZ IGFBP5 MELK MTDH PITRM1 PLAAT1 QSOX2 RASSF7 SCUBE2 STK32B TGFB3
Column: KCBT_A_2405060_SM0690.xlsx-Sheet1-Supplementary_table_2_Gene_list_of_MammaPrint

Genes (6): CCN4 ESM1 FGF18 IGFBP5 SCUBE2 TGFB3
Column: KCBT_A_2405060_SM0690.xlsx-Sheet1-Unnamed_1

Genes (15): CCNE2 CDCA7 CENPA DTL ECT2 LIN9 MCM6 NDC80 NUSAP1 ORC6 PRC1 RECQL5 RFC4 RUNDC1 TSPYL5
Column: KCBT_A_2405060_SM0690.xlsx-Sheet1-Unnamed_2

Genes (12): ADGRG6 CCN4 CDC42BPA COL4A2 DIAPH3 FGF18 GPR180 IGFBP5 MMP9 PALM2AKAP2 RTN4RL1 TGFB3
Column: KCBT_A_2405060_SM0690.xlsx-Sheet1-Unnamed_3

Genes (11): ALDH4A1 ECI2 FGF18 FLT1 GMPS GPR180 GSTM3 LPCAT1 MMP9 OXCT1 SLC2A3
Column: KCBT_A_2405060_SM0690.xlsx-Sheet1-Unnamed_4

Genes (11): AP2B1 CMC2 DHX58 KDM7A MSANTD3 NMU RAB6B SERF1A TMEM74B UCHL5 ZNF385B
Column: KCBT_A_2405060_SM0690.xlsx-Sheet1-Unnamed_5

Genes (5): BUB1B CENPA NEK2 RACGAP1 RRM2
Column: KCBT_A_2405060_SM0689.xlsx-Sheet1-Supplementary_table_4_Gene_list_of_BCI

Paper: PMC11418226
